Paper: PMC11605919
Gene lists read by software from the paper's tables and supplementary files (Rummagene). Names were converted to human gene symbols, whatever the organism studied; row order is not kept.

Column: 13287_2024_4081_MOESM1_ESM.docx-0-Genes
Genes (52): SMAD3, KRTAP2-3, IL6R, DIXDC1, RUNX2, WNT11, GAPDH, BMP4, KRT15, JAG1, LFNG, PDGFRB, COL1A1, SOX2, STAT1, KRT12, FZD7, TLE4, SMAD6, ITGB3, ADAM17, MXRA8, IL6, BMPR1A, TCF7L2, DLL1, BMP1, WNT3, SMAD7, WNT5A, LRP5, IL7, NOTCH1, POU5F1, TGFB2, TGFBR1, TEAD2, IL15, ATXN1, KLF4, TEAD1, PDGFA, FZD5, LRP6, KRT19, STAT2, SMAD9, LEPR, IL7R, FHL1, IL20RB, NANOG
